Source: Rummagene, which extracts columns of genes from supplementary tables. Genes are given as human symbols even where the study used another organism, and not in the table's order.

Genes (13): BBS1 DNAAF3 HOOK2 JUNB KMT5C LENG9 MRPL52 PPP1R3E PRG4 SLC6A8 STAP2 TMEM150A UBL4A
Column: 12864_2026_12998_MOESM2_ESM.xlsx-Table_S6-Table_S6_Annotated_genes_in_the_white_and_brown_eared_pheasant_genomes_that_are_among_the_274_missing_avian_genes

Paper: PMC13621732
